Paper: PMC11425212
Gene lists read by software from the paper's tables and supplementary files (Rummagene). Names were converted to human gene symbols, whatever the organism studied; row order is not kept.

Column: ADVS-11-2401748-s001.docx-0-Primer
Genes (42): ADM2 ASNS ATF4 E2F4 E2F6 EBF1 EGR1 EGR2 EIF2AK4 EWSR1 FOXD3 GAPDH GLUL GPT2 KLF1 KLF4 MTHFD2 MZF1 NFATC2 NKX3-2 NR2C2 PAX5 PCNA PDX1 PHGDH PSAT1 RUNX1 SLC1A4 SLC1A5 SLC38A1 SLC38A2 SLC3A2 SLC7A1 SLC7A11 SLC7A5 SP1 TFAP2A TRIB3 USF1 YY1 ZEB1 ZFX

Column: ADVS-11-2401748-s002.xlsx-Source_Data_Figure_5-Unnamed_12
Genes (22): E2F4 E2F6 EBF1 EGR1 EGR2 EWSR1 FOXD3 KLF1 KLF4 MZF1 NFATC2 NKX3-2 NR2C2 PAX5 PDX1 RUNX1 SP1 TFAP2A USF1 YY1 ZEB1 ZFX

Column: ADVS-11-2401748-s002.xlsx-Source_Data_Figure_6-Unnamed_8
Genes (14): ADM2 ASNS EHD1 GPT2 PHGDH SLC1A4 SLC1A5 SLC38A1 SLC38A2 SLC3A2 SLC7A1 SLC7A11 SLC7A5 TRIB3
